Paper: PMC9511995 (part 2 of 2)
Source: Rummagene, which extracts columns of genes from supplementary tables. Genes are given as human symbols even where the study used another organism, and not in the table's order.

Column: NIHMS1625804-supplement-Table_S4.xlsx-Structural_Variants-Unnamed_58
Caption: analysis established that KRASG12D heterozygotes and homozygotes were present across both subtypes (Figure S1C; **Table S4**)
Genes (1837): A1CF AAGAB ABAT ABCA10 ABCA12 ABCA4 ABCA5 ABCA8 ABCB11 ABCB4 ABCB5 ABCC11 ABCC2 ABLIM3 ACAP2 ACBD4 ACER3 ACOT7 ACOT9 ACOXL ACSBG1 ACSF2 ACTG1 ACTN1 ACTN4 ACYP2 ADAM12 ADAM2 ADAM22 ADAM8 ADAM9 ADAMTS2 ADAMTS20 ADAMTS3 ADAMTSL1 ADARB2 ADCY9 ADGB ADGRB3 ADGRE3 ADGRL2 ADGRL3 ADIPOR1 ADK ADRA1D AEBP2 AFAP1L1 AFF1 AFF2 AFF3 AFG1L AFMID AGBL4 AGFG1 AGMO AGO3 AGPAT1 AGR3 AHNAK2 AKAP13 AKAP6 AKAP9 AKNAD1 AKT3 ALDH1A2 ALDH3A1 ALDH3A2 ALG11 ALK ALKBH5 ALMS1 ALPI AMN1 AMZ2 ANAPC10 ANAPC16 ANGPT4 ANK1 ANK2 ANK3 ANKFN1 ANKH ANKIB1 ANKRD11 ANKRD33B ANKRD36 ANKRD36C ANKRD44 ANKRD66 ANKS1B ANKUB1 ANO3 ANXA4 AOPEP AP1S3 AP2B1 AP2S1 APBA1 APBA2 APCDD1L APCS APH1B APP APPBP2 ARF1 ARF4 ARFGAP3 ARHGAP15 ARHGAP24 ARHGAP26 ARHGAP27 ARHGAP42 ARHGAP6 ARHGDIB ARHGEF11 ARHGEF3 ARHGEF38 ARID1A ARID2 ARID3A ARID4B ARID5B ARIH1 ARK2C ARL13B ARL15 ARL5A ARMH1 ARMH3 ARNT2 ARPP21 ARSG ASAP2 ASB8 ASCC1 ASIC2 ASIC4 ASPSCR1 ASTL ASXL2 ATG10 ATN1 ATP13A4 ATP1A1 ATP1B2 ATP2A2 ATP2B1 ATP2B2 ATP5F1D ATP5MG ATP6V0A1 ATP6V1B2 ATP9A ATP9B ATPAF1 ATR ATRNL1 ATRX ATXN10 ATXN7 AUTS2 AXDND1 AZIN1 B3GLCT B4GALNT2 B4GALNT3 B9D1 BAALC BAG3 BAIAP2 BAIAP2L1 BANK1 BANP BAP1 BARX2 BASP1 BBS4 BBS9 BBX BCAS3 BCAS4 BCL2L2-PABPN1 BICC1 BICD1 BLK BLMH BLTP3A BMP6 BMPR1B BMPR2 BNC2 BNIP3L BORCS5 BRCA1 BRCA2 BRIP1 BRME1 BRPF3 BTBD1 BTBD8 BTBD9 BTRC BUB1 C10orf90 C19orf38 C19orf53 C1RL C2 C22orf23 C2CD3 C5 C5orf34 C7 C8orf34 C9 CA10 CA12 CAAP1 CABIN1 CABLES2 CACNA1A CACNA1B CACNA1D CACNA1G CACNA1I CACNA2D3 CACNB4 CACNG4 CACNG5 CADM2 CADPS2 CALCOCO2 CALD1 CALN1 CAMK4 CAMTA1 CAND1 CAPN15 CAPN8 CAPRIN1 CARD11 CARMIL1 CASK CASP8 CASS4 CATSPERB CBLB CBX1 CBX5 CCAR2 CCDC102B CCDC12 CCDC141 CCDC171 CCDC178 CCDC33 CCDC40 CCDC57 CCDC59 CCDC6 CCDC77 CCNL2 CCNY CCR3 CCSER1 CCSER2 CCT3 CCT7 CD109 CD36 CD47 CD55 CD72 CDC34 CDC42BPA CDC6 CDC73 CDH12 CDH13 CDH18 CDH19 CDH2 CDH22 CDH4 CDK11A CDK14 CDK17 CDK19 CDK8 CDKAL1 CDKL3 CDKN2A CDON CDR2L CEACAM21 CEACAM3 CELF2 CENPF CENPQ CEP112 CEP128 CEP131 CEP170 CEP70 CEP72 CEP76 CEP85 CEP95 CFAP161 CFAP65 CFAP69 CGNL1 CHCHD3 CHD8 CHFR CHMP2B CHN1 CHODL CHP1 CHRNB2 CHRNB3 CHST12 CHST8 CIAO2A CIB2 CIB4 CIT CKAP2L CLASRP CLIC6 CLIP2 CLNK CLNS1A CLOCK CLVS1 CMIP CNBD1 CNIH3 CNTD1 CNTLN CNTN5 CNTNAP2 CNTNAP5 COIL COL14A1 COL18A1 COL22A1 COL24A1 COL4A4 COL5A2 COL6A5 COL8A2 COMMD1 COMMD7 COPZ2 COQ8B COX15 CPB1 CPE CPM CPNE4 CPNE8 CPQ CPT1C CR1L CRACDL CRAT CREB5 CREBBP CRHR1 CRISP3 CRPPA CRTC3 CSE1L CSMD1 CSMD2 CSMD3 CSNK1E CSNK1G1 CSRP3 CSTPP1 CTCF CTNNA2 CTNNA3 CTNNBIP1 CTNND2 CTTNBP2NL CUEDC1 CUL4B CWC22 CWC27 CYP2A7 CYP2C18 CYP2C19 CYP2F1 CYP39A1 CYP3A43 CYTH1 CYTH3 CYYR1 DAB1 DAB2IP DAG1 DAPK2 DCAF12 DCAF8L2 DCBLD1 DCC DCDC1 DCDC2 DCLK1 DCUN1D5 DDHD1 DDX23 DDX3X DEAF1 DEK DENND1A DENND2B DENND2C DENND3 DENND5B DENND6A DEPDC5 DERA DEUP1 DGKB DHTKD1 DHX8 DIAPH2 DIAPH3 DIP2B DIS3L2 DISC1 DIXDC1 DLC1 DLG1 DLG2 DLGAP1 DLGAP2 DLX3 DMD DMTF1 DMXL2 DNAAF11 DNAH14 DNAH17 DNAH2 DNAH3 DNAH7 DNAI1 DNAI4 DNAJB6 DNAJC11 DNAJC7 DNAL1 DNHD1 DNM1L DNM3 DOCK10 DOCK3 DOCK4 DOCK8 DOCK9 DPP6 DPPA4 DPY19L4 DPYD DPYSL2 DRAM1 DRAM2 DRC11 DSCAM DSCAML1 DSG3 DST DTHD1 DTX1 DUS2 DUSP22 DUSP26 DUSP29 DYNC1H1 DYNC2H1 DYRK1A EBF1 EBF3 ECE1 ECT2 EDEM2 EDEM3 EFCAB13 EFCAB14 EGFR EHBP1 EHMT1 EIF2AK2 EIF2S3B EIF4G3 EIPR1 ELAPOR2 ELF1 ELFN1 ELFN2 ELMO1 ELOVL6 ELP4 EMILIN2 ENDOD1 ENOPH1 ENOX2 ENTPD3 EPAS1 EPB41L2 EPB41L3 EPC1 EPCAM EPHA6 EPHB4 EPN1 EPN2 EPS8 EPS8L3 EPSTI1 EPYC ERBB4 ERC1 ERCC1 ERG ERN1 ERP44 ERV3-1 ESCO1 ESR2 ESRP1 ESRRG ETFB ETS1 ETV4 EVI5 EVL EXD1 EXOC4 EXOC6B EXOSC10 EXT1 EYA3 EYA4 EYS EZH1 F10 F11R F13A1 F3 F8 FAF1 FAH FAM117A FAM135B FAM174B FAM177A1 FAM222B FAM227B FAR2 FASN FBF1 FBN3 FBXL17 FBXL20 FBXO21 FBXO42 FBXO8 FBXW11 FCHSD2 FER1L6 FGA FGD5 FGF12 FGFR1 FGGY FHAD1 FHIP1A FHIT FHOD3 FIG4 FIP1L1 FKBP5 FLVCR2 FMN1 FMN2 FMNL1 FMO1 FN3KRP FOCAD FOXJ3 FOXK1 FOXK2 FOXM1 FOXN3 FOXO3 FOXO6 FOXP1 FOXP2 FOXRED1 FRAS1 FRG1 FRMD4A FRMD4B FRMD5 FRMPD1 FRYL FSIP1 FSTL5 FTCDNL1 FUT8 GAA GAB2 GAB4 GABRB1 GABRB2 GABRB3 GABRG3 GALK1 GALNT12 GALNT13 GALNT14 GALNT17 GALNT5 GALNTL6 GATA4 GATA6 GCK GCLC GCNT3 GCSAML GDAP2 GDE1 GDF15 GDPD1 GFPT2 GFRAL GGA1 GIPC3 GLCCI1 GLI2 GLIPR2 GLIS1 GLIS3 GLRA3 GLYAT GMDS GNA13 GNAL GNAQ GNG2 GNG7 GNGT1 GOLGA8A GON4L GOSR2 GPATCH2 GPATCH8 GPBP1 GPC5 GPC6 GPCPD1 GPHN GPM6A GPNMB GPR158 GPR39 GPRC5C GPRC6A GRB10 GRB14 GRB2 GREB1L GREM2 GRID1 GRID2 GRIK1 GRIK2 GRIK4 GRIN2A GRIN2D GRIP1 GRK2 GRK4 GRM5 GRM7 GRM8 GSAP GSDMD GSPT1 GSTM4 GTF2F2 GTF3C4 GTPBP10 GUCA1A GUCY1B1 GYG1 HAO2 HAUS6 HBEGF HBS1L HCK HCN1 HCN2 HCRTR2 HDAC4 HDAC5 HEATR6 HECTD4 HECW2 HELLS HELZ HGS HIKESHI HIP1 HIPK3 HIVEP3 HLF HLTF HMG20A HMGCLL1 HMGCR HMMR HNRNPUL1 HOXD11 HOXD3 HPCAL4 HPSE2 HRH1 HS2ST1 HS3ST3B1 HS3ST5 HSD17B1 HSF2BP HSF5 HYDIN IARS1 ICA1 IDE IFT38 IFT57 IFT74 IFT80 IGSF11 IKZF2 IL15 IL1RAPL1 IL1RAPL2 IL23R IL2RB IL34 IL36B IL36R IL7 ILDR2 ILRUN IMMP2L IMPACT INAVA ING5 INO80 INO80D INPP4B INPP5A INPP5B INTS7 INTU IPO11 IQCH IQCK IQSEC1 IQUB IRAK1BP1 IREB2 IRF4 ITCH ITFG1 ITGA3 ITGA8 ITGB3 ITGB5 ITGB8 JAZF1 JMJD1C JMJD6 JPH1 KALRN KANK4 KANSL1 KAT7 KATNAL1 KAZN KCNA2 KCNAB1 KCNB2 KCND3 KCNH5 KCNH8 KCNIP4 KCNJ16 KCNJ6 KCNMA1 KCNN3 KCNS3 KCNU1 KCTD16 KCTD20 KCTD8 KDELR3 KDM1A KDM4C KDM5A KDM6A KHDC1 KHDRBS2 KIAA0319L KIAA0753 KIAA0825 KIAA1191 KIAA1217 KIAA2012 KIF11 KIF16B KIF1B KIF21B KIF24 KIF26B KIF3C KIF4A KIF6 KIFAP3 KIRREL3 KL KLF5 KLHL1 KMT2C KPNA1 KRIT1 KRT4 KRT84 KTN1 KYAT3 KYNU L3MBTL4 LAD1 LAMA3 LAMB4 LAMC1 LAMP1 LARP1B LDAH LDHC LDLRAD3 LGI2 LGR4 LGR5 LHFPL3 LIN52 LINGO1 LINGO2 LIPC LIPH LIPI LITAF LMBR1 LMNB2 LMO7 LNPEP LPO LPP LRBA LRCH1 LRCH3 LRFN2 LRIG2 LRMDA LRP1B LRP6 LRRC23 LRRC3B LRRC4C LRRC9 LRRFIP2 LRRTM4 LSAMP LSM11 LSM12 LSS LTBP2 LTBP3 LUC7L2 LUC7L3 LUZP2 LYN LZTS1 M1AP MAB21L3 MACC1 MACF1 MACROD2 MACROH2A1 MAD1L1 MAG MAGI1 MAGI2 MAGI3 MALRD1 MAML2 MAML3 MANSC1 MAP1LC3B MAP2K4 MAP2K6 MAP3K1 MAP3K10 MAP3K11 MAP3K13 MAP3K15 MAP3K2 MAP3K21 MAP3K7CL MAP4K1 MAPK8IP3 MAPKAPK2 MAPT MARCHF1 MARK2 MAST4 MATN1 MBNL1 MBNL2 MBOAT1 MBTD1 MCF2L MCM10 MCTP1 MCUB MDGA2 ME2 MECOM MED13 MED16 MED24 MEIS2 MELK MEP1A MET METAP1D METTL15 METTL9 MEX3C MGAT4C MGAT5 MGAT5B MGLL MGMT MIB1 MID1 MID2 MIDEAS MINDY4B MIPOL1 MKLN1 MLIP MLLT1 MLLT10 MLLT3 MMP16 MMP20 MNAT1 MON2 MORC1 MOV10 MPP3 MREG MROH1 MROH7 MROH9 MRPL58 MRPS23 MRPS6 MRPS7 MRPS9 MSI2 MSRA MSRB3 MTA3 MTAP MTCL1 MTDH MTMR3 MTPN MTUS1 MTX1 MUC17 MUC22 MUSK MYBL2 MYCL MYH13 MYL12B MYLK MYLK4 MYO18A MYO1A MYO1D MYO1E MYO3A MYO9A MYOCD MYRFL MYT1L N4BP2 NAALADL2 NALCN NALF1 NAP1L4 NAPG NARF NARS2 NASP NAV2 NBEA NBR1 NCALD NCAM2 NCAPG NCAPG2 NCOA2 NEB NEBL NECAB1 NECAP1 NECTIN1 NEGR1 NEK1 NEK3 NEK7 NELL2 NEMF NEO1 NETO1 NF1 NF2 NFASC NFIB NFIC NFIX NFRKB NFYC NHEJ1 NHS NHSL1 NINJ2 NKAIN2 NKAIN3 NLGN1 NNMT NNT NOL11 NOL4 NOMO1 NOS2 NOTCH2 NOX4 NPC1 NPEPPS NPHP4 NPIPB2 NPTX2 NR1H4 NR2C1 NR2F1 NR6A1 NREP NRG1 NRG2 NRG3 NRG4 NRIP1 NRXN1 NRXN2 NRXN3 NSF NSUN7 NTM NTNG1 NUBPL NUCB2 NUDT4 NUMBL NUP210L NUP98 NWD1 NXN NXPH1 NXPH2 OCA2 ODAD2 OLFM3 OMA1 OPA3 OR2L13 OR4M2B OR52A1 OR5M11 OS9 OSBPL1A OSBPL5 OXR1 P3H1 P3H4 PABPC1 PAG1 PAK1 PAK5 PALLD PALMD PAM PAQR5 PARD3B PARL PARP6 PARVA PATE1 PATJ PATL1 PAX5 PBRM1 PC PCBP3 PCDH10 PCDH15 PCDH19 PCDH7 PCNT PCSK5 PCTP PDE11A PDE4B PDE4D PDE4DIP PDHX PDIA5 PDK2 PDS5A PDS5B PDSS1 PDSS2 PDXK PDZD2 PEAK1 PEG10 PGAP4 PGLS PGS1 PHACTR1 PHACTR3 PHF2 PHF20L1 PHF21A PHF24 PHF6 PHLPP1 PI16 PIGL PIGX PIK3CB PIK3R3 PIKFYVE PIR PITPNC1 PITPNM2 PKHD1 PLA2G4A PLA2G4C PLCB1 PLCB4 PLCG1 PLCL1 PLCZ1 PLD1 PLEC PLEKHA5 PLEKHA6 PLEKHG3 PLEKHG4B PLEKHM3 PLK5 PLPPR4 PLXNA4 PLXNB2 PLXNC1 PM20D1 PMEL PMEPA1 PMFBP1 PNO1 PNPLA7 POC1A POC1B POLD3 POLQ POLR2A POLR3A POLR3C POLR3G PON1 PON2 POU2AF1 POU5F1B PP2D1 PPARA PPFIA1 PPFIA2 PPL PPM1B PPM1D PPM1E PPP1R12B PPP1R13L PPP1R1B PPP1R21 PPP4R4 PPP6R2 PPP6R3 PRDM15 PRDM16 PRKCA PRKCI PRKD3 PRKG1 PRKN PRPF8 PRPSAP2 PRR14L PRTN3 PSD3 PSEN1 PSG3 PSIP1 PSMD5 PSMF1 PSTPIP1 PSTPIP2 PTBP2 PTEN PTGES3 PTK2 PTK2B PTN PTPN1 PTPN14 PTPN9 PTPRB PTPRC PTPRD PTPRG PTPRM PTPRN2 PTPRQ PTPRZ1 PUM1 PUM2 PUM3 PWWP2B PXDNL PXT1 QSER1 QTMAN RAB10 RAB11FIP3 RAB11FIP5 RAB26 RAB27B RAB2A RAB37 RAB3IP RAB40B RAB4B RAB5A RAB6A RAB8B RABGAP1L RAD18 RAD51B RAD51C RAD54B RAD54L RAI1 RAI14 RALGAPB RALYL RAMP3 RANBP17 RAP1GDS1 RAPGEF2 RARRES1 RASA2 RASGEF1C RASGRP3 RB1 RBBP5 RBBP8 RBCK1 RBFOX1 RBFOX3 RBKS RBM23 RBM46 RBMS3 RDH8 REC114 RECK RELN RERE RETREG1 RETREG3 REV3L REXO1 RFC2 RFX3 RGMA RGPD2 RGS10 RGS12 RGS3 RGS6 RGS9 RHBDF2 RHOA RHOD RHPN2 RIC1 RIC3 RIMS1 RIMS2 RIPK1 RIT2 RNF139 RNF169 RNF170 RNF19A RNF213 RNF216 RNF220 RNF38 RNF4 RNF43 RNLS ROBO1 ROBO2 ROCK1 ROPN1L ROR1 RPGRIP1 RPL37A RPN1 RPRD1A RPS24 RPS6KA6 RPS6KB1 RPTOR RREB1 RSBN1 RTCA RTN3 RTN4IP1 RUFY1 RUNX1 RXFP3 RYR1 RYR2 S100PBP SAA2 SAAL1 SACK1A SACK1B SAE1 SAGE1 SAMD12 SAMD13 SAMD3 SAMD8 SAMSN1 SAP30L SAXO1 SBF2 SBNO1 SC5D SCAF4 SCAPER SCARF1 SCMH1 SCML4 SCN1A SCPEP1 SCYL2 SDC4 SDCBP2 SDF4 SDK1 SDK2 SEC14L1 SEC14L3 SEC16B SEC24A SELENOS SEMA3A SEMA3D SEMA3E SEMA5A SEPTIN10 SEPTIN12 SEPTIN4 SEPTIN9 SERPINA1 SF3A1 SFXN5 SGCD SGCZ SGO2 SGPP1 SGTA SH3BGRL SH3GL3 SH3PXD2A SH3RF1 SH3RF2 SHANK2 SHB SHC3 SHTN1 SIPA1L3 SIRPA SIX3 SKAP1 SKIL SLC10A6 SLC10A7 SLC12A2 SLC14A2 SLC16A1 SLC16A7 SLC16A8 SLC20A2 SLC22A14 SLC23A1 SLC24A2 SLC24A3 SLC24A4 SLC25A13 SLC25A33 SLC26A8 SLC2A13 SLC30A7 SLC35A1 SLC35D4 SLC35F1 SLC37A3 SLC39A11 SLC39A13 SLC39A4 SLC44A3 SLC44A5 SLC45A4 SLC4A10 SLC4A4 SLC4A7 SLC68A1 SLC6A12 SLC6A6 SLC8A1 SLC8B1 SLC9A9 SLCO1B1 SLCO2B1 SLFN12L SLFNL1 SMAD3 SMAD4 SMAP2 SMARCA4 SMARCAD1 SMARCC1 SMC6 SMCHD1 SMG5 SMG7 SMIM20 SMIM21 SMU1 SMYD3 SNAP23 SNAPC3 SND1 SNED1 SNF8 SNRPA1 SNTB2 SNX11 SNX14 SNX29 SNX31 SORCS1 SOS2 SOX13 SOX5 SP100 SP6 SPAG16 SPAG17 SPAG9 SPAST SPATA3 SPATA31F3 SPATC1 SPCS1 SPECC1 SPECC1L SPEF2 SPEN SPG21 SPIDR SPINK13 SPINT2 SPMAP2L SPMIP8 SPOCK1 SPSB1 SPTAN1 SPTB SPTBN1 SPTBN4 SQLE SRBD1 SRPK1 SRRM1 SS18 SSPN ST6GAL2 ST7 ST7L STAG1 STAG3 STAT4 STAT5B STEAP1B STEAP2 STIM1 STK10 STK3 STK40 STMN1 STON2 STOX2 STPG2 STXBP4 STXBP5 STXBP5L STXBP6 SUCLA2 SUCLG2 SUGCT SUMF1 SUN1 SUN3 SUPT3H SUSD5 SYCP2L SYN3 SYNE1 SYNGR3 SYNJ2 SYS1 SYT12 SYT14 SYT16 SYT7 SYT9 TAB1 TACR1 TAF11 TAFA1 TAFA2 TANC2 TANGO2 TANGO6 TAOK1 TAOK3 TBC1D16 TBC1D22A TBC1D2B TBCA TBL1XR1 TBX15 TBX19 TBXAS1 TCF12 TCF7L1 TCF7L2 TDRD3 TDRP TECPR2 TEF TEK TEKT2 TENM2 TEP1 TERB1 TESC TEX14 TEX2 TEX35 TEX9 TFEC TGFBR2 TGIF1 THADA THAP6 THOC2 THSD4 THSD7A TIA1 TIAM2 TJAP1 TJP3 TLE1 TLE3 TLK2 TLN2 TM4SF4 TM6SF1 TMC4 TMC7 TMCC1 TMCC3 TMEFF2 TMEM106A TMEM131 TMEM132C TMEM135 TMEM167A TMEM200C TMEM232 TMEM260 TMEM64 TMEM94 TMPRSS11F TMPRSS15 TMPRSS2 TMTC1 TNIP3 TNPO1 TNPO3 TNR TOP1 TOP1MT TOP3A TOR1A TP53BP2 TPGS2 TPM2 TPO TRAF6 TRAK1 TRAP1 TRAPPC12 TRAPPC3 TRAPPC3L TRDN TRHDE TRIM2 TRIM29 TRIM36 TRIML2 TRIOBP TRIP12 TRIT1 TRMT10C TRMT2A TRPC5 TRPV2 TRPV5 TSHZ2 TSLIG3A TSNARE1 TSPAN13 TSPAN2 TSPAN9 TSPOAP1 TTBK2 TTC28 TTC32 TTC34 TTC39B TTC39C TTC7B TTLL5 TTLL6 TTPA TTYH2 TTYH3 TULP3 TWIST2 TXNDC5 TYRO3 UBAP2L UBE2K UBE2Z UBE3D UBE4B ULK2 UNC13B UNC45A UNC5C UNK UNKL UPK3B USH2A USP13 USP14 USP25 USP32 USP34 USP54 USP8 UTP18 UTP4 UTY VAPA VAT1 VAV2 VAV3 VEGFB VEGFC VOPP1 VPS13B VPS13D VPS26C VPS29 VPS51 VTCN1 VWF WARS2 WDFY1 WDFY2 WDHD1 WDR20 WDR45B WDR47 WDR7 WDR70 WDTC1 WFIKKN2 WIPF3 WNK1 WNK4 WNT2B WNT5B WRNIP1 WWC2 WWOX WWTR1 XKR4 XPO4 XPR1 XRRA1 XXYLT1 XYLB YAP1 YPEL1 YPEL2 YTHDC1 YWHAG YWHAZ ZBBX ZBED4 ZBTB20 ZBTB21 ZBTB38 ZBTB44 ZBTB8A ZC3H15 ZCCHC7 ZDHHC11 ZDHHC7 ZEB1 ZFAT ZFHX3 ZFP69 ZKSCAN5 ZMAT4 ZMYND11 ZNF107 ZNF225 ZNF257 ZNF273 ZNF28 ZNF280C ZNF318 ZNF365 ZNF382 ZNF385C ZNF385D ZNF407 ZNF438 ZNF44 ZNF474 ZNF493 ZNF521 ZNF527 ZNF529 ZNF536 ZNF565 ZNF567 ZNF568 ZNF618 ZNF681 ZNF736 ZNF793 ZNF804A ZNF804B ZNF814 ZNF827 ZNF91 ZNRF3 ZPLD1 ZRANB3 ZSCAN18 ZSWIM5 ZWILCH ZYG11A

Column: NIHMS1625804-supplement-Table_S4.xlsx-Structural_Variants-Unnamed_62
Caption: analysis established that KRASG12D heterozygotes and homozygotes were present across both subtypes (Figure S1C; **Table S4**)
Genes (1851): A1CF AAAS ABCA12 ABCA5 ABCA8 ABCA9 ABCB4 ABCB5 ABCC11 ABCC3 ABCC8 ABCC9 ABHD3 ABI1 ABLIM3 ACBD4 ACER1 ACER3 ACOXL ACSBG1 ACTN4 ACVR2A ACYP2 ADAM12 ADAM2 ADAM22 ADAM32 ADAMTS12 ADAMTS2 ADAMTS20 ADAMTS3 ADAMTS7 ADAMTSL1 ADARB1 ADARB2 ADCY9 ADCYAP1 ADGB ADGRB3 ADGRE1 ADGRE3 ADGRL2 ADGRL3 ADIPOR1 ADK AEBP2 AFAP1L1 AFF1 AFF3 AFG1L AGAP3 AGBL4 AGO2 AGO3 AGPAT1 AGR2 AGR3 AHNAK2 AHRR AKAP13 AKAP6 AKAP9 AKT3 ALDH1A1 ALDH1A2 ALDH3A2 ALK ALKBH5 ALMS1 AMN1 ANAPC10 ANAPC11 ANGPT4 ANK2 ANK3 ANKH ANKIB1 ANKRD11 ANKRD18A ANKRD27 ANKRD33B ANKRD36 ANKRD44 ANKRD45 ANKRD6 ANKRD66 ANKS1B ANKUB1 ANLN ANO2 ANO3 ANO4 ANO5 ANXA4 ANXA6 AOPEP AP1M2 AP1S3 AP2A1 AP2B1 AP3D1 APBA1 APBA2 APOH APPBP2 AQR ARB2A ARF4 ARFGEF2 ARHGAP15 ARHGAP21 ARHGAP22 ARHGAP24 ARHGAP27 ARHGAP32 ARHGAP35 ARHGAP42 ARHGAP6 ARHGEF11 ARHGEF3 ARHGEF38 ARHGEF7 ARID1A ARID2 ARID3A ARID4B ARID5B ARIH1 ARL1 ARL10 ARL13B ARL5A ARL5B ARMC7 ARMH3 ARNT2 ARPP21 ARRB1 ARRDC4 ARSG ASAP2 ASCC1 ASIC2 ASPH ASPSCR1 ASRGL1 ASTN1 ASXL3 ATE1 ATF3 ATG10 ATN1 ATP13A4 ATP1B1 ATP1B2 ATP2A2 ATP2B2 ATP4B ATP8B1 ATP8B4 ATR ATRNL1 ATRX ATXN10 ATXN7 AUTS2 AXDND1 B4GALNT2 B4GALNT3 B4GALT1 B9D1 BAALC BABAM2 BAG3 BAIAP2 BANP BARX2 BAZ1A BBS9 BBX BCAS3 BCAS4 BCAT1 BCL2L2-PABPN1 BCOR BEGAIN BEND6 BICC1 BICD1 BIN1 BIN3 BLK BLTP1 BMP6 BMP7 BMPER BMPR2 BNC2 BORCS5 BRCA1 BRCA2 BRD1 BRI3 BRIP1 BRME1 BTBD1 BTBD8 BTBD9 BTRC BUB1 C10orf90 C16orf90 C1GALT1 C1RL C1orf52 C2CD2 C2CD3 C7 C8orf34 CA10 CA12 CA3 CABCOCO1 CABIN1 CACNA1A CACNA1B CACNA1G CACNA2D3 CACNB3 CACNB4 CACNG3 CACNG4 CACNG5 CAD CADM2 CADM4 CADPS2 CALN1 CAMK4 CAMTA1 CANT1 CAPN15 CAPN8 CAPRIN1 CAPRIN2 CAPZA1 CAPZA2 CARD10 CARD11 CASK CASP10 CASQ2 CASS4 CAST CATIP CATSPERB CBLB CBX1 CBX2 CBX3 CBX8 CCDC102B CCDC137 CCDC148 CCDC15 CCDC171 CCDC3 CCDC40 CCDC57 CCDC6 CCDC61 CCDC77 CCDC85C CCDC88A CCDC91 CCM2L CCNL2 CCNY CCSER1 CCSER2 CCT7 CD36 CD55 CD82 CDC25A CDC34 CDC40 CDC42BPA CDC42BPB CDC42EP1 CDC42EP4 CDCA4 CDH12 CDH13 CDH18 CDH19 CDH2 CDH22 CDK11B CDK14 CDK17 CDK20 CDK5RAP3 CDK8 CDKAL1 CDKL3 CDKN2A CDKN2B CDR2L CEACAM1 CEACAM3 CELF2 CENPQ CEP112 CEP128 CEP131 CEP164 CEP170 CEP70 CEP76 CEP95 CFAP69 CGNL1 CHCHD3 CHD2 CHD8 CHFR CHIA CHMP2B CHMP4C CHODL CHORDC1 CHP1 CHRM3 CHRNA9 CHRNB3 CHST12 CHST8 CHST9 CHSY1 CHURC1-FNTB CIB2 CIB4 CILP CIT CKAP2L CKAP4 CKAP5 CLCN4 CLDN12 CLIC5 CLIC6 CLIP2 CLMN CLMP CLN8 CLNK CLNS1A CLOCK CLPTM1 CLTA CLTC CLVS1 CMIP CNBD1 CNKSR3 CNOT12 CNTLN CNTN1 CNTN3 CNTN5 CNTNAP2 COL11A1 COL12A1 COL14A1 COL18A1 COL1A1 COL22A1 COL4A1 COL4A4 COL5A2 COL6A5 COQ8A COQ8B CORIN CPB1 CPNE4 CPQ CPSF2 CRACDL CREB5 CRHR1 CRIP2 CRNKL1 CRPPA CRTAM CRTC3 CSMD1 CSMD3 CSRP3 CSTF3 CSTL1 CTCF CTDP1 CTNNA2 CTNNA3 CTNNBIP1 CTNND2 CTSB CTTNBP2NL CUEDC1 CUL2 CUL4B CUTC CWC22 CWC27 CYBRD1 CYP2A7 CYP2C19 CYP2F1 CYP39A1 CYTH1 CYTH3 CYYR1 DAB2IP DACT3 DAG1 DAPK2 DCAF10 DCAF12 DCAF8L2 DCBLD1 DCC DCDC2 DCLK1 DDHD1 DDX25 DDX3X DEAF1 DENND1A DENND2B DENND3 DENND5B DENND6A DEPDC4 DEPDC5 DEUP1 DHX35 DHX40 DHX58 DHX8 DIAPH2 DIAPH3 DIP2B DIP2C DIS3L2 DISC1 DIXDC1 DKK2 DLC1 DLG2 DLG5 DLGAP1 DLGAP2 DLGAP3 DLGAP4 DMD DMRTA1 DMTF1 DNAAF11 DNAH14 DNAH2 DNAH6 DNAI7 DNAJA1 DNAL1 DNASE1 DNHD1 DOCK10 DOCK4 DOCK8 DOK6 DPF3 DPH6 DPP10 DPP3 DPP6 DPPA4 DPY19L4 DPYD DRAM1 DRC11 DSCAM DSCAML1 DST DTNA DTWD1 DTX1 DUS2 DUSP2 DUSP22 DUSP26 DYNC1I1 DYNC2H1 DYRK1A DZANK1 EBF1 EBF3 EDA EDEM2 EFTUD2 EGF EGFR EHBP1 EHD2 EIF2B5 EIF3A EIPR1 ELAPOR2 ELF1 ELF4 ELMO1 ELP4 EML1 EML6 ENDOD1 ENDOV ENOPH1 ENOX2 ENTHD1 ENTPD3 ENTREP2 EPB41L2 EPB41L3 EPC1 EPC2 EPHA3 EPHA7 EPHB4 EPN1 EPN2 EPS8 EPSTI1 ERBB4 ERC1 ERG ERICH1 ERN1 ERP44 ESR2 ESRP1 ESRRG ETV4 ETV5 EVA1C EVI5 EXOC4 EXOSC10 EXT1 EYA4 EYS EZH1 F10 F11R F13A1 F8 FAAP100 FAF1 FAM117A FAM135B FAM171A2 FAM180A FAM20A FAM227B FARP2 FASN FAXC FBF1 FBLIM1 FBLN1 FBN2 FBN3 FBXL17 FBXL20 FBXO25 FBXO36 FBXO43 FBXW11 FCHSD2 FCRL6 FCRLA FDFT1 FER1L6 FGD4 FGF12 FGF13 FGF9 FGGY FHIT FHOD3 FKBP5 FLI1 FLT1 FLVCR2 FMN1 FMN2 FMO1 FN3KRP FOLR1 FOXK2 FOXO3 FOXO6 FOXP1 FOXP2 FRAS1 FREM2 FRMD4A FRMD5 FRMPD1 FRMPD3 FRY FRYL FSIP1 FSTL5 FUT3 FUT8 FUT9 FYB1 GAB1 GAB2 GAB4 GABRB1 GABRB3 GABRG3 GADL1 GALK1 GALNT13 GALNT14 GALNT5 GALNTL6 GATA4 GATA6 GATB GATC GATM GCLC GCSAML GDF15 GDPD1 GFPT2 GGA3 GJA3 GLCCI1 GLI2 GLIS1 GLIS3 GLO1 GLRB GLYAT GMDS GNA13 GNAI3 GNAL GNE GNG12 GNG2 GNG7 GNGT1 GNL2 GOLGA7 GOSR2 GPATCH2 GPC5 GPC6 GPCPD1 GPD1L GPHN GPM6A GPNMB GPR158 GPR37 GPRC5C GRB10 GREB1L GRHL2 GRID1 GRID2 GRID2IP GRIK1 GRIK2 GRIK4 GRIN2D GRIP1 GRK3 GRM5 GRM7 GRM8 GSAP GSG1L GSPT1 GSTM2 GTF3C4 GTPBP10 GYG1 HACD4 HAO2 HAUS2 HAUS6 HCN1 HCN2 HCRTR2 HDAC2 HDAC4 HEATR3 HEATR6 HECTD4 HELLS HELZ HERC2 HEXA HGS HGSNAT HID1 HIF3A HIP1 HIP1R HIPK2 HIVEP3 HJURP HLA-B HLTF HMG20A HMGCR HMGCS1 HMMR HNRNPA1 HNRNPA1L2 HNRNPUL1 HORMAD2 HOXC4 HPSE2 HRH1 HS2ST1 HS3ST3B1 HS3ST4 HSF2BP HSF5 HSP90B1 HSPG2 HSPH1 HTR7 HUNK HYDIN IARS1 ICA1 IDE IFI27 IFIH1 IFT122 IFT38 IFT43 IFT57 IFT74 IFT80 IFTAP IGF2BP1 IGFBP7 IGSF11 IGSF23 IL12RB1 IL15 IL15RA IL1RAPL1 IL1RAPL2 IL23R IL2RB IL34 ILRUN IMMP2L IMPACT ING5 INPP4B INPP5A INPP5B INTS12 INTS2 INTS7 INTU IQCH IQCK IQGAP3 IQUB IRAG1 IREB2 ITCH ITGA4 ITGAV ITGB1 ITGB3 ITGB4 ITGB5 ITGBL1 JADE2 JAK2 JPH1 JPT2 KANK4 KANSL1 KAT7 KATNAL1 KATNIP KCNA2 KCNAB1 KCNB2 KCND3 KCNG3 KCNH7 KCNH8 KCNJ1 KCNJ16 KCNK10 KCNMA1 KCNMB2 KCNN3 KCNQ4 KCTD16 KCTD8 KDELR3 KDF1 KDM1A KDM4C KDM5A KDM5D KDM6A KHDC1 KHDRBS2 KIAA0753 KIAA0825 KIAA1210 KIAA1217 KIAA1328 KIAA2012 KIF11 KIF16B KIF23 KIF24 KIF26B KIF3C KIF4A KIF6 KIFAP3 KIRREL3 KLF5 KLHDC1 KLHL1 KLHL10 KLHL18 KMT2C KMT5B KRAS KRT75 KRTAP4-7 KSR1 KTN1 KYAT3 KYNU L3MBTL4 LAMA3 LAMA5 LAMB4 LAMP1 LARGE1 LCA5 LCK LDAH LDLR LGI2 LHPP LINGO1 LINGO2 LIPC LIPE LIPH LIPI LITAF LLGL2 LMNB2 LMO7 LNPEP LOXHD1 LPL LPO LPP LRBA LRCH1 LRFN5 LRGUK LRMDA LRP1B LRP3 LRP6 LRRC23 LRRC39 LRRC3B LRRC4C LRRK1 LRRTM4 LSAMP LSM11 LSR LSS LTBP2 LTN1 LUC7L2 LUC7L3 LUZP1 LUZP2 LYPD3 LZIC LZTS1 M1AP MAB21L3 MACROD2 MAFG MAG MAGI1 MAGI2 MAGI3 MALRD1 MAML3 MANSC1 MAP1LC3B MAP2K3 MAP2K4 MAP2K5 MAP2K6 MAP3K1 MAP3K10 MAP3K13 MAP3K15 MAP3K2 MAP4K1 MAP4K3 MAPK1 MAPK14 MAPK8IP3 MAPKAPK2 MAPKAPK5 MAPT MARCHF1 MARCHF10 MAST3 MAST4 MBNL1 MBNL2 MBTD1 MC2R MCF2L MCF2L2 MCTP1 MCU MCUB MDGA2 MECOM MED1 MED15 MED16 MED9 MEGF11 MEIS2 MELK MET METAP1D MGAT4C MGAT5 MGLL MGMT MIB1 MICALL1 MICU1 MID2 MIDEAS MINDY4B MIPEP MIPOL1 MKLN1 MLIP MLLT1 MLLT10 MLLT3 MMP15 MMP16 MNAT1 MON2 MPDZ MPP3 MRAP2 MREG MROH1 MROH7 MROH9 MRPS22 MRPS9 MSH2 MSI2 MTA3 MTAP MTCL1 MTDH MTFMT MTFR1 MTHFD1 MTM1 MTREX MTUS1 MXRA7 MYADM MYBL2 MYL12B MYLK MYO18A MYO1E MYO3A MYO5B MYO9A MYO9B MYOCD MYOM1 MYT1L N4BP2 NAALADL2 NALCN NALF1 NAP1L4 NAPG NARS2 NASP NAV2 NBEA NBR1 NCALD NCEH1 NCMAP NCOA3 NCOR1 NCOR2 NDRG3 NDUFB6 NEB NEBL NECAB1 NECAB3 NECTIN1 NECTIN2 NEFH NEGR1 NEK1 NEK10 NEK7 NELL1 NELL2 NEMF NETO1 NF1 NF2 NFIC NFIX NFYC NHS NHSL1 NIPAL2 NKAIN2 NKD1 NLGN1 NLGN4X NMNAT2 NNMT NOL11 NOMO1 NOS1 NOSTRIN NOTCH2 NOX4 NPAS3 NPIPB2 NPSR1 NPTN NPTX2 NR3C2 NR4A1 NR6A1 NREP NRG1 NRG2 NRG3 NRIP1 NRIP2 NRXN1 NRXN2 NRXN3 NSG2 NSUN7 NTM NTNG1 NUBPL NUCB2 NUDCD3 NUDT12 NUMBL NUP160 NUP210L NUP85 NUP98 NWD1 NWD2 NXN NXPE3 NXPH1 NYAP2 NYNRIN OCA2 ODAD2 OIP5 OLFM3 OPA3 OPCML OR2L13 OR52A1 OS9 OSBPL1A OSBPL5 OTOP2 OTOP3 OTUD1 OTUD4 OXR1 P4HB PABPC1 PACRG PACS1 PAG1 PAK1 PAK5 PALLD PAPLN PAQR5 PARD3 PARD3B PARL PARVB PAX5 PAX6 PAXIP1 PC PCBP3 PCDH10 PCDH11X PCDH15 PCDH19 PCDH7 PCDH9 PCED1B PCM1 PCMT1 PCNT PCNX2 PCYT2 PDE4B PDE4D PDE4DIP PDIA5 PDPR PDS5A PDSS2 PDZD2 PDZRN4 PEAK1 PEX1 PEX14 PEX5L PFDN1 PGAP3 PGAP4 PGR PHACTR1 PHACTR3 PHF2 PHF20L1 PHF21A PHF24 PHF3 PHF6 PHF7 PHKB PHLPP1 PHYHIPL PI16 PIBF1 PIGL PIGX PIK3R3 PIP5K1C PITPNC1 PKD1 PKHD1 PKM PKN1 PKNOX2 PKP2 PLA2G15 PLA2G4A PLA2G4C PLB1 PLCB4 PLCD3 PLCG1 PLCH1 PLCL1 PLCXD3 PLCZ1 PLD3 PLEC PLEKHA2 PLEKHA5 PLEKHA6 PLEKHG4B PLK5 PLPP3 PLPPR4 PLSCR4 PLXDC2 PLXNA2 PLXNA4 PLXNC1 PMEPA1 PMFBP1 PNPLA7 POC1A POC1B POLD3 POLR3G POP4 POT1 POU2AF1 POU2F2 POU6F2 PP2D1 PPARA PPFIA1 PPFIA2 PPIE PPM1D PPM1E PPM1N PPME1 PPP1R13L PPP1R9A PPP2R2D PPP3R1 PPP6R3 PRDM15 PRDM16 PRKCA PRKCE PRKCI PRKD3 PRKG1 PRKN PRPF8 PRPS1 PRPSAP2 PRR15L PRR5L PRRC2A PRRG4 PRTG PSD PSG5 PSIP1 PSMA5 PSMA8 PSMB9 PSMD5 PSMF1 PTBP2 PTBP3 PTDSS2 PTEN PTK2 PTPN1 PTPN13 PTPN14 PTPRB PTPRC PTPRD PTPRG PTPRM PTPRN2 PTPRQ PTPRR PTPRT PTPRZ1 PUF60 PUM2 PUM3 PXDNL QRSL1 QSER1 RAB10 RAB11FIP3 RAB11FIP5 RAB27B RAB2A RAB31 RAB37 RAB3IP RAB40B RAB8B RABGAP1L RAD18 RAD23A RAD51B RAD51C RAD54B RALGAPA2 RALGAPB RALYL RANBP17 RAP1GDS1 RAPGEF2 RARRES1 RASA2 RASGRF1 RB1 RBBP5 RBBP8 RBFOX1 RBFOX3 RBL2 RBM23 RBMS3 RECK RECQL5 RELN RETREG1 REV3L RFC2 RFX3 RGL1 RGMA RGS12 RGS3 RGS6 RGS9 RGS9BP RHBDF2 RHBG RHOA RHOD RHPN2 RIC3 RIMS1 RIMS2 RIPK1 RIPK2 RIPOR3 RNF111 RNF139 RNF157 RNF169 RNF170 RNF213 RNF216 RNF220 RNLS ROBO1 ROBO2 ROCK1 ROPN1L ROR1 RPGRIP1L RPH3AL RPL3 RPL37A RPRD1B RPS24 RPTOR RREB1 RSBN1 RSF1 RTCA RTF1 RTN3 RTN4 RUFY1 RWDD4 RYR1 RYR2 RYR3 SAE1 SAGE1 SAMD12 SAMD3 SAMD8 SAMSN1 SAP30BP SAP30L SARM1 SAXO1 SAXO5 SBF2 SBNO1 SBNO2 SBSPON SC5D SCAF1 SCAF11 SCAF4 SCAPER SCARA3 SCGB2B2 SCMH1 SCML4 SCN1A SCUBE1 SDC4 SDCBP2 SDK1 SDK2 SEC14L1 SEC16B SECTM1 SEL1L2 SELENOT SEMA3A SEMA3D SEMA3E SEMA5A SENP7 SEPTIN10 SEPTIN4 SEPTIN9 SERP1 SERPINA1 SERPINA5 SGCZ SGTA SH3BGRL SH3BGRL2 SH3BP5 SH3GL3 SH3PXD2B SH3RF1 SHANK2 SHQ1 SHTN1 SIGLEC7 SIPA1L3 SIRT7 SKAP1 SKIL SLC10A7 SLC12A2 SLC14A2 SLC16A1 SLC16A7 SLC16A8 SLC1A7 SLC20A2 SLC22A14 SLC22A23 SLC22A24 SLC24A3 SLC24A4 SLC25A13 SLC25A19 SLC25A33 SLC25A5 SLC26A5 SLC27A6 SLC35D4 SLC35F1 SLC38A10 SLC38A12 SLC38A4 SLC38A6 SLC39A11 SLC39A13 SLC39A2 SLC43A2 SLC4A10 SLC4A4 SLC67A1 SLC6A12 SLC6A4 SLC8B1 SLC9A8 SLC9A9 SLFN11 SLFN12L SLFN13 SLFNL1 SMAD3 SMAD4 SMARCC1 SMARCD1 SMC6 SMCHD1 SMG5 SMIM14 SMO SMPD3 SMU1 SMURF2 SMYD3 SNAPC3 SNCA SND1 SNED1 SNTG1 SNX1 SNX11 SORCS1 SORCS3 SOX13 SOX5 SPACDR SPAG1 SPAG16 SPAG17 SPAG9 SPAST SPATA21 SPATA3 SPATC1 SPECC1 SPECC1L SPEF2 SPIDR SPINT1 SPIRE2 SPOCK1 SPTAN1 SPTB SPTBN1 SPTBN4 SPTLC3 SPTY2D1 SQLE SRBD1 SRCAP SREK1IP1 SRPK1 SSPN ST6GAL2 ST7 ST8SIA2 STAG1 STAT3 STAT5B STEAP1 STEAP2 STIM1 STK10 STK11 STK24 STK3 STON2 STOX2 STPG2 STRADA STRN4 STXBP1 STXBP4 STXBP5 STXBP5L STXBP6 SUGCT SUMF1 SUN1 SUPT3H SUPV3L1 SUSD4 SUSD5 SV2C SYCP2 SYMPK SYN3 SYNDIG1 SYNE1 SYNGR3 SYNJ2 SYT14 SYT16 SYT7 SYT9 TAB1 TACR1 TAF1 TAF11 TAFA1 TAFA2 TAL1 TANC2 TANGO2 TAOK1 TAOK3 TBC1D16 TBC1D22A TBCD TBX15 TBXAS1 TCF12 TDRD3 TECPR2 TEK TENM2 TENT2 TENT5A TERB1 TESC TEX14 TEX35 TEX9 TFEC TGFB3 TGFBR2 THADA THAP3 THOC1 THOC2 THOC7 THSD4 THSD7A TIAM2 TJAP1 TLCD4 TLE1 TLE3 TLK2 TLN2 TLR5 TM6SF1 TMC4 TMC5 TMCC3 TMEFF2 TMEM106A TMEM108 TMEM11 TMEM128 TMEM130 TMEM131 TMEM132C TMEM132E TMEM179 TMEM200C TMEM243 TMEM266 TMEM53 TMEM64 TMEM94 TMPRSS11F TMPRSS15 TMTC1 TNC TNFSF10 TNK2 TNPO1 TNPO3 TNRC6C TOM1L2 TOP1 TOP1MT TOP3A TOR1A TP53 TP53BP2 TPGS1 TPM1 TPO TPP1 TRAF6 TRAPPC3 TRAPPC3L TRAPPC8 TRDN TRHDE TRIM29 TRIM37 TRIM55 TRIM67 TRIOBP TRIP12 TRIT1 TRMT10C TRMT2A TRPT1 TRPV2 TRPV5 TSGA10 TSHZ2 TSLIG3A TSNARE1 TSNAX TSPAN13 TSPAN17 TTBK2 TTC21A TTC28 TTC34 TTC39B TTC39C TTC7B TTLL6 TTLL7 TTN TTPA TTYH3 TUBGCP6 TULP3 TUT4 TWIST2 TXNDC5 TYRO3 TYW3 UBASH3B UBE2K UBE2Z UBE3D UBN1 ULK2 UNC13A UNC13B UNC13C UNC45A UNC5C UNK UNKL UPK3B USH2A USP25 USP32 USP34 USP35 USP48 USP54 USP8 USP9X UST UTP18 UTY VAPA VAV1 VAV2 VAV3 VEGFB VMP1 VNN2 VOPP1 VPS13B VPS29 VWC2L WARS2 WASHC5 WDFY1 WDHD1 WDR20 WDR3 WDR45B WDR47 WDR7 WDR70 WDR89 WDTC1 WFIKKN2 WNK1 WNT2B WNT3 WNT5B WRNIP1 WWOX WWTR1 XKR4 XPO4 XRCC4 XRCC5 XXYLT1 XYLT1 YAP1 YJU2B YPEL1 YPEL2 YTHDC1 YWHAG ZBBX ZBTB16 ZBTB20 ZBTB38 ZBTB4 ZBTB44 ZBTB8A ZC2HC1A ZC2HC1C ZCCHC7 ZDHHC11 ZDHHC7 ZEB1 ZFAT ZFHX3 ZFP69 ZGRF1 ZKSCAN1 ZKSCAN5 ZMAT4 ZNF134 ZNF225 ZNF248 ZNF273 ZNF28 ZNF318 ZNF335 ZNF350 ZNF365 ZNF385D ZNF407 ZNF423 ZNF474 ZNF507 ZNF536 ZNF618 ZNF652 ZNF675 ZNF696 ZNF705A ZNF724 ZNF768 ZNF793 ZNF804A ZNF804B ZNF827 ZNF829 ZNF91 ZNG1C ZNG1E ZNRF3 ZPLD1 ZRANB3 ZSCAN18 ZWILCH ZYG11A
